Paper: PMC11161038
Gene lists read by software from the paper's tables and supplementary files (Rummagene). Names were converted to human gene symbols, whatever the organism studied; row order is not kept.

Column: v319.xml-Table_2-Upstream_Regulators
Genes (12): AHR CLIC4 IL17A IL1A IL6 JAK1 NFKB1 OSM STAT3 TAFAZZIN TGFB1 TNF

Column: v319.xml-Table_3-Upstream_Regulators
Genes (13): BIRC5 DYSF IFNG IL4 IL6 IRF2BP2 KDM1A NFKB2 NPC1 SPI1 STAT1 STAT3 TCL1A
